Paper: PMC11395869
Gene lists read by software from the paper's tables and supplementary files (Rummagene). Names were converted to human gene symbols, whatever the organism studied; row order is not kept.

Column: TEMI_A_2392661_SM1511.docx-0-Antibody
Genes (9): CD4, CD19, TNF, SELL, CD44, TNFRSF4, IL2, CD38, TNFRSF9
